Paper: PMC7171404
Source: Rummagene, which extracts columns of genes from supplementary tables. Genes are given as human symbols even where the study used another organism, and not in the table's order.

Column: JCMM-24-3807-s004.xlsx-Merge-Supplementary_table_1_Autophagy-related_genes_obtained_from_GSEA_and_HADb_database
Caption: were integrated from HADb database and the GO_AUTOPHAGY gene set in GSEA website (Table **S1**)  Click here for additional data file
Genes (523): BNIP3 REEP2 TMBIM6 DNAAF2 SFRP4 VTI1A GAA TSC1 GDF5 ZKSCAN3 FUNDC1 CLVS1 CLN3 RBIS PEX13 ERN1 GRID2 VPS18 FAM13B PARP1 CHST3 XBP1 SQSTM1 C9orf72 ATG13 RPS6KB1 FOXO1 VTI1B CAMKK2 SLC25A19 TNFSF10 ATG12 ACBD5 IHO1 FAM131B LGALS8 TRIM17 SPNS1 H3C6 HAPLN1 PPY PSEN1 RHEB FKBP1A RPTOR NRG3 ATG4B SERPINA1 GRID1 PRKCD LRRK2 CTSB TIGAR DRAM1 ATP13A2 H3C7 WIPI1 IKBKB LAMTOR5 EMC6 CTSL ATG10 VPS16 RFWD3 CHMP2B RNF41 DYNLL1 TNIK KRCC1 SRPX BAK1 TP53INP2 FUNDC2 PELP1 VPS33A FANCF VPS36 APOL1 CALCB MAPK8IP1 H3C4 PRKG1 RPS27A IST1 NTHL1 IFNG DIRAS3 MYLK NBR1 CALCOCO2 MAPK1 MSTN CHMP4A DDIT3 SLCO1A2 HDAC1 AKR1E2 PHYHIP STAT2 ACKR3 LMCD1 STX17 VPS28 TMEM203 EEF2 HSPA5 SNTG1 EPG5 KLHL24 BIRC5 DRAM2 FANCL ST13 TCIRG1 RGS19 VPS41 UBC ILRUN FGF14 TMEM59 MTSS1 ATG7 VTA1 PPP1R15A GABARAPL2 PARK7 PNPO NLRC4 TSG101 SPATA18 PRKAB2 UBQLN4 FIS1 ALKBH5 VPS11 SH3GLB1 HILPDA VPS39 DZANK1 COX8A LENG9 ATP1B1 DAP ATG16L2 NFE2L2 VPS25 TBC1D25 MBTPS2 KCNQ1 VAMP3 IFI16 NKX2-3 MAP3K12 TBC1D5 PRKAB1 TUSC1 MYC ALPK1 CX3CL1 RRAGD RIMS3 S100A9 EDEM1 UBQLN1 OPTN CHMP3 RB1 LAMTOR2 USP10 VMP1 MYOM1 DPF3 AMBRA1 FANCC MAP1A RUBCN CXCR4 HSP90AA1 NR2C2 WDFY3 DNAJB9 RNF185 NDUFB9 CDKN1A ASB2 PEX3 FADD UBB RB1CC1 GNAI3 MYH11 HSF2BP RAB23 MFN2 BLOC1S1 MAP1LC3B FGF7 LRSAM1 VPS4B TOMM40 H3C1 MTERF3 PRKAA1 TOMM6 UBA52 RAC1 CCR2 PINK1 MAPK9 FXR2 EGFR CHMP4B NAMPT CHMP2A LAMTOR1 WIPI2 HMGB1 PGK2 SNAP29 FKBP1B RAB24 PRKAG2 CASP1 LIX1 ITGA6 TOMM20 CASP3 TOMM5 MAP1LC3A VPS37B PDK1 STX12 CHMP4C CAPN2 IKBKE ATG101 NRG2 TXLNA RELA HDAC6 ITGB1 CASP4 SLC6A1 ITGA3 IL24 VIPAS39 NRBF2 FGFBP1 STBD1 EIF4EBP1 MDH1 FCGR3B HSPB8 H3C10 TP63 ATG4C CD163L1 FABP1 CTSA PRKD2 MAPK8 MVB12A LARP1B EVA1A ATG14 TECPR2 ATF4 DKKL1 SNRPB2 BNIP1 ADAMTS7 ATP5IF1 CSPG5 EIF2S1 ABL1 SIRT2 P4HB SMURF1 SERPINB10 PFKP CPA3 VEGFA SIRT1 REP15 MRPS10 CHMP6 HSP90AB1 H3C12 ATG9A DNAJB1 CAPNS1 ZNF189 WDR45B DLC1 CAPN10 MAP2K1 MAP2K7 STOM ITPKC TRIM5 SCN1A ZFYVE1 ATG2B CLDN7 KIAA1549L RACK1 NHLRC1 PIK3R4 EIF4G1 ZNF681 BECN2 TP53INP1 ITGB4 PRKN RRAGA MAPK3 STAM TREM1 SLC1A3 PDK4 ELAPOR1 BECN1 TEAD4 BAG3 RRAGB RAB12 IRGM PRKCQ GOPC TMEM39A MEX3C FNBP1L MRPS2 PEX14 UBQLN2 ITPR1 USP30 ERBB2 CAPN1 P2RX5 SUPT20H PLOD2 CRNKL1 PI4K2A MBD5 NUP93 IPPK SLC22A3 VPS37D VAMP8 CA7 GABARAP HK2 RAB7A USP13 NFKB1 ARSB TMEM39B SLC1A4 CAPS NPC1 ATG16L1 RBM18 BAG1 TP73 CISD2 RAB5A KRT73 RAB1B WDR45 ULK3 TOMM70 TRAPPC8 BCL2L1 H3C2 STK32A SNRPB ZNF593 EIF2AK2 SNF8 CASP8 HPR ARNT SNAPIN TMEM208 HAP1 NCKAP1 FBXO7 RETREG1 LAMTOR4 VPS33B CLEC16A CDKN1B PIK3C3 HGS MFN1 PIK3CA MTMR14 ATF6 CDC37 EVA1B ATG9B BIRC6 RRAGC NEFM ATIC ULK2 TOLLIP C1orf210 TBC1D17 MARK2 GMIP FAS S100A8 PIK3CB KRT15 VPS4A HSPA8 FOS PTPN22 CHAF1B MLST8 H3C8 PTEN H3C11 ANXA7 PTK6 MTMR3 UVRAG TSC2 NAF1 SAR1A KIF5B ULK1 TECPR1 LSM4 MAP1LC3B2 PRKAG1 ERO1A PPARGC1A LAMP2 PRKAA2 PRKAG3 SNRPF ARSA CANX GABARAPL1 SESN2 CTSD ATG5 PLEKHM1 DAPK2 TEX38 ANXA5 FOXO3 DYNLL2 H3C3 NME2 STAM2 CDKN2A ATG4A ZCCHC17 BOC EEF2K MTOR SNX14 LAMP1 DAPK1 GABRA5 SUPT3H BAX RAB1A TOMM22 VPS37A HIF1A VDAC1 YIPF1 EI24 ACIN1 PHF23 TMEM74 TM9SF1 CD93 TFEB C5 CFLAR ACTRT1 RAF1 SLC35C1 RAB33B STK11 SNRPD1 BNIP3L VAMP7 GAPDH SPHK1 MAP1LC3C CCL2 NRG1 KCNK3 VPS37C PEA15 TBK1 SLC35B3 ATG4D BID TOMM7 CD46 PRKAR1A OBSCN LIX1L BCL2 EIF2AK3 EPM2A LAMTOR3 MAP1S ATG3 SLC37A4 RAB11A TP53 HCAR1 PACS2 ATG2A

Column: JCMM-24-3807-s006.xlsx-Sheet1-Supplementary_figure_3_Differentially_expressed_genes_between_low-risk_group_and_high-risk_group_with_log2fold_change_0_5_and_adjust_P_value_0_05
Caption: out DEGs between low‐risk group and high‐risk group, and 558 genes were obtained (Table **S3**)  Click here for additional data file
Genes (548): IL1RAP CLU SHFL POSTN IL6 SEC61G CTSS TNFRSF1A DNM3 TNFAIP3 BHLHE41 BCAS1 BBOX1 KLK6 TENM4 FXYD5 TASOR2 GADD45G YBX3 AHNAK2 MYL9 EHD2 LGALS1 ITGB2 VSIG4 S100A11 TMEM176A BCL11A PDPN LRRC8B C1S BATF3 PCSK1 PI3 RNASE6 PTGS2 GLIPR1 PLAAT3 TCIM CCL2 CXCL14 CLIC4 HCLS1 SPP1 TMSB15A RASL11B ADM CPD GNAI1 SOX10 CTSC NOL4 TNFAIP6 MLC1 STAM IGFBP5 LYZ PLAT IER3 CSRP2 LHFPL2 ZYX SOX11 KCNK1 RAB33A GRB10 THBS1 MYOT AKR1C1 CHL1 CXXC4 AKAP12 ITGA5 ZNF239 CHRDL1 OSBPL3 PTBP2 SPRY2 COPZ2 KIF21B HP KCNMB1 WWTR1 RNASE4 TNFRSF12A VEGFA CYTIP IBSP LAPTM5 UPP1 SH2B3 CD93 PINLYP VAMP8 ALOX5AP IFITM3 DCX RALYL RFTN1 STMN2 CAST KCTD12 DLL3 PCSK2 MOBP OSMR COL1A2 DGKB OPCML RUBCNL DDX25 MOG FJX1 MXRA8 DIRAS3 FABP5 DSE OMG WIF1 GALNT2 FCER1G SERPINI1 ACSS3 BMP2 SP100 CTSB COL6A3 SDC4 TMEM35A F13A1 PKP4 KIT THBD PLSCR1 PLA2G2A GDAP1L1 C1QB LMO2 PTPRC COL11A1 LRRFIP1 MS4A4A HAMP NR0B1 SDC2 SIPA1L1 F3 PYCARD TAGLN2 MRC1 SLN TMEFF1 RNASET2 CD24 FABP7 CPVL MAOB RBP1 IFI35 ADORA3 SLC16A4 ADAMTS1 TREM2 LYVE1 COL4A1 SRPX2 GPR17 GMFG NDN LOXL1 BACE2 IQGAP1 DLK1 ZNF536 NT5E PGAP4 ICAM1 CAVIN1 ARSJ CD151 PLPPR1 TREM1 COL5A1 MT1M LIF GPC4 PLTP ZNF248 SCN3A ATF3 FILIP1L A2M HSPA6 AKR1C2 SERPINE1 MX1 EMP3 TLR1 CA12 CDK5R1 RBMS1 MAL GPNMB CD99 ASB13 MSN IGFBP3 CAPG CXCL10 CDC7 LCP2 FSTL1 KCNE4 ZNF804A PPP1R1A EFEMP2 RARRES2 FNDC3B RBM47 IL10RA ANGPT2 SEPHS1 PCSK5 IGFBP2 ARAP3 HCK ST18 CAPN3 CAMTA1 SLC67A1 IL1B PRKCZ PRSS23 SEL1L3 ABCC3 LAIR1 CD74 FCGR2C SLC2A3 KCND2 SASH3 GRIA2 MXRA5 PAIP2B TMEM158 SUSD5 PTX3 CCK RYR3 PLAU COL3A1 ADGRE2 PDLIM4 MVP LAMC1 DYNC1I1 SLA BIRC3 UGT8 ANKRD46 CHI3L1 CLEC7A SYT1 PAMR1 SPRY1 TIMP1 C5AR1 FLRT1 RPS6KA5 SERPINB1 PLAAT4 P4HA2 CNGA3 GPR183 SCG3 GSAP ANXA2 NMU CD163 FKBP9 ITGA7 CEBPD HRH1 KLRC3 MT3 PYGL ITGA3 SERPINH1 C1RL ABCA1 ECM2 GADD45B CA3 EMP1 TUBB4A CAV1 NIBAN1 CASP1 MMP7 CLEC2B FKBP5 MNDA FCGR2A GALNT10 NNMT LAMA2 PIPOX EPHB1 FBLN5 BTBD8 LY96 CD44 PAK5 IFITM2 NPC2 CDKN1A PRUNE2 EVI2B S100A9 CCR1 TWSG1 SRGN BHLHE40 FERMT1 RRAS CCL20 FMOD LTBP2 PDSS1 CX3CR1 GBP2 FCGBP CYP1B1 AKR1C3 CLEC5A ITPKB SYNC ETNPPL DYNLT3 OXTR CA10 SLC4A3 NR2E1 BCL7A HMGB3 SLC1A3 TOM1L1 RARRES1 MREG AIF1 BST2 PRRX1 LAMB1 TGFBI CXCL8 MOXD1 CHRNA9 RAPGEF4 NRCAM PLA2G5 DNAJC12 MTPAP LYPD1 ATAT1 ELAVL4 ERBB3 LUM GAP43 FGF1 CYBB G0S2 LGALS3 NET1 CLIC1 IL13RA1 AEBP1 GNAO1 SLC16A10 CFI HMOX1 PMP22 SLC39A14 TMEM176B FGF9 PROS1 TAGLN3 SPATA20 SOD2 MSTN GNG4 MMP9 TDO2 PAK3 HSPB1 COL4A2 ARL4C PLAUR ACTN1 ASCL1 SERPINF1 DNAJB1 RUNDC3A INA DOCK2 C3AR1 CD37 MDK STEAP1 GBP1 ZNF365 MCUB SCG2 FCGR2B HILPDA SLPI PLCB4 FZD7 SFRP4 ELOVL2 TMEM100 MACROH2A2 NSG2 FAS EPCIP S100A8 RASL10A DUSP26 GFPT2 S100A10 ZFPM2 CEMIP CD14 PDGFA LOX SERPINA3 SEC61A2 TNFSF13 RNF144A NRXN1 RNASE2 COL5A2 P3H2 CHI3L2 SQOR SWAP70 TCIRG1 PDE2A GLUL TNFRSF1B SIRT1 TNC PTGS1 IGFBP6 SLC35G2 ANGPTL4 C1QA CXCL2 ATP6V1G2 RCAN1 CLGN TLR2 MAFB PLOD2 C1R DRAM1 MS4A6A RGS1 H2AC25 STAB1 SOX4 NDRG1 CSTA MICALL2 AQP9 DLX5 BASP1 NAMPT BAMBI C3 PCOLCE SERPINA1 STMN4 SNAP91 ACOX2 CCN1 TAGLN ZFP36 DPYD ANXA1 CRYM SYNPO VCAM1 NEFM PODXL NPL SRPX LTF CD53 GADD45A MYOF BCL2A1 IFI30 TYROBP RAMP1 SLC2A5 SLC2A10 SAMSN1 SERPING1 PLP1 FA2H FAM171A1 DIP2C MCM10 KCNB1 CHST2 AMOTL2 IDI1 JADE3 MGP S100A4 NCF2 TPP1 NES CSF1R STEAP3 SH3GL2 CNIH3 TOX3 WASF1 EGFR COL6A2 IL1R2 NPY CXCR4 GRM3 TTK GPR65 SLITRK5 PLP2 TAC3 FGF13 RPRM TRIM22 THEMIS2 ARPC1B MAN1C1 LY86 EFEMP1

Column: JCMM-24-3807-s005.xlsx-Sheet1-Unnamed_1
Caption: were found to be correlated with GBM survival using univariate Cox regression analysis (Table **S2**)  Click here for additional data file
Genes (73): NAMPT CDC37 RAB33B EVA1B EIF4G1 ATG4B KIF5B RAB24 ZNF593 NRG3 DIRAS3 GDF5 MVB12A CTSB CASP8 PTEN SLC25A19 CHAF1B TCIRG1 MAPK8 ITGB4 WDFY3 DPF3 GRID1 PIK3C3 TOMM5 LGALS8 ATG2A MFN1 PRKD2 ATG101 SNRPB ZKSCAN3 RRAGB VPS16 VEGFA FOS PPP1R15A CASP4 DNAJB9 CHMP2A FANCF EI24 H3C12 WIPI1 ERBB2 LAMTOR4 PDK4 CPA3 LSM4 TM9SF1 STAM IKBKE TECPR1 HK2 HILPDA RAC1 SIRT1 STK32A TOMM40 VPS37D PRKCQ ACBD5 RNF41 HSPA5 KCNK3 SPATA18 SUPT3H WIPI2 NRG1 CAPN1 GRID2 P4HB

Column: JCMM-24-3807-s005.xlsx-Sheet1-Unnamed_2
Caption: were found to be correlated with GBM survival using univariate Cox regression analysis (Table **S2**)  Click here for additional data file
Genes (91): MYC PRKAG2 EEF2 CHMP2A NFE2L2 SIRT2 NTHL1 LGALS8 LAMTOR3 CDKN1A TMEM59 UBA52 CTSB HK2 NAMPT CTSA CTSL S100A9 PPP1R15A CASP4 DKKL1 UVRAG CASP3 KIF5B ANXA5 VPS28 TOLLIP FCGR3B H3C2 GRID2 DDIT3 RAB23 SERPINA1 BID ZKSCAN3 MAPK3 SUPT3H PELP1 MSTN ITPR1 YIPF1 CASP1 CLN3 TXLNA ITPKC HSF2BP DIRAS3 CLEC16A CCL2 VPS4A PLOD2 RAB33B USP10 LAMP2 NUP93 TRIM17 TREM1 FANCL PRKAB2 IST1 RRAGB P4HB CXCR4 RETREG1 ARSA GAPDH SAR1A CFLAR PHYHIP STAM DRAM1 KCNQ1 HSPA5 FAS SNRPB ERBB2 DAP ATG14 CTSD DNAAF2 SNAP29 S100A8 TRIM5 STAT2 MAPK8 SIRT1 STOM TCIRG1 VEGFA SLC1A3 DPF3
